Paper: PMC12604409
Source: Rummagene, which extracts columns of genes from supplementary tables. Genes are given as human symbols even where the study used another organism, and not in the table's order.

Column: 13059_2025_3853_MOESM1_ESM.pdf-7-RBP_Name
Genes (9): IGF2BP1, IGF2BP2, NSUN2, PUM2, QKI, TAF15, TARDBP, TIA1, U2AF2
